Paper: PMC5769769 (part 1 of 3)
Source: Rummagene, which extracts columns of genes from supplementary tables. Genes are given as human symbols even where the study used another organism, and not in the table's order.

Column: supp_gad.307512.117_Supplemental_Table_S3.xlsx-DOWN-regulated_in_YAP_KO_hESCs-Symbol
Caption: Supplemental Material
Genes (2352): WRN, ADAM19, ZC3H14, PTPN4, SHTN1, ERCC6L, FUT4, NTSR1, MCM4, CHCHD2, AP3M1, C6orf132, PLCB4, SH3D19, STK38, DMTF1, NAB1, CAMSAP1, DIAPH2, FJX1, KLHDC8A, ATP2A2, UPF2, NFE2L2, PWP2, CMBL, ITGA9, RMND5A, CPSF6, SLC25A4, FAM78B, CHP2, BCAT1, ANK3, ETS2, CDK2AP1, ATP7B, DLG2, TMPRSS2, CCDC80, HNRNPAB, KIAA0319, SORD, ZNF169, DDR2, GNPAT, SCPEP1, ATL1, DDX42, ITGAV, UNC5D, ADAMTS5, STAT1, GK, JARID2, RTL6, ZMYM4, INTS10, STEAP1B, HCCS, TMEM131L, TRPC4, SETD3, NR3C1, GMDS, MORC4, MACO1, MAMDC2, PRPF18, QTRT2, FGFBP3, RPL7L1, NPC1, HMGCR, CHAMP1, GJA4, LPAR3, TNFRSF11A, TCOF1, MDFIC, LRP6, TFB2M, MTRF1L, NALF2, VCF1, NUDT6, SLC6A9, FLT4, PSME3, ARHGAP22, DUSP4, PLAU, LBR, BFAR, ADD3, GAREM1, IGF2BP3, EXO1, SRSF2, MYC, LRP2, LPIN1, SLFN12, NR5A2, MED14, SMCR8, GALNT14, GYG2, RORB, DDX52, BPHL, ANKRD17, EPHX4, CHN1, MYL11, WDR35, ATP1A1, AMD1, AGPS, HIRA, EML4, COL1A1, PLD5, CNDP2, CTIF, SORBS2, RAP2A, PTPRK, ING3, NALCN, DSCC1, CAVIN1, SIX2, ITPK1, PPAN, ANKS6, FXYD6-FXYD2, WWOX, TM9SF2, ADAMTS15, NEDD9, WIF1, PRKDC, KITLG, PDP1, ZNF480, ANKRD10, HEYL, KPNA4, MPZL1, ATP1A2, RAB11FIP4, ZNF552, CRISPLD1, FMNL3, THUMPD1, CUL4A, PRKAR2B, IL6R, TIMM21, RAB42, WWC1, GTF2H1, ADAMTS4, UBTD2, GPS2, EGLN3, UTRN, KIF26A, TEK, AUTS2, SAR1A, PKP4, TOP1, TAGLN, CTSV, DDX20, PGCKA1, RYR2, WDR3, PIP4P2, C1QTNF2, G3BP1, EMC3, GJB3, MOCOS, ZNF736, SLITRK4, DTNA, KIRREL1, TRIM39, RDH13, ITPRIPL1, STX6, PSEN2, ARHGAP18, BMI1, PPFIA1, NT5C2, RUBCN, POLA1, HUNK, B3GLCT, BAHCC1, ADAMTS1, MLF1, SENP2, HEG1, ALG1, FRAT2, TSLIG3A, ITGA6, RTN4, SEMA3G, TARDBP, ARHGEF17, CAVIN4, HPSE, GIGYF2, SLC15A3, NELL2, CAV1, PREPL, NOL8, ZHX1, SPOCK1, PLXND1, PRTFDC1, DEMA1, NUP93, FAM107B, SLC17A9, SNRPA1, RIPK2, BMP2, ZSCAN5A, RAB20, TMEM97, GPD1L, TMEM184B, CHPF2, SPRTN, ABCC5, EIF2S2, BCHE, MAPK8IP2, TAF5L, COL4A1, P2RY2, THOC2, CCAR1, LHFPL6, HMCN1, EEF2KMT, MTRR, ANXA3, ZNF200, PRKAG2, NUP50, MAX, SHISAL1, EPHA6, OPN1SW, SLC75A1, TMEM184A, IQSEC2, SMOC1, HERC5, LUZP1, PIPOX, ZNF587B, CYP2J2, C6orf141, RNF175, PHRF1, SRSF6, SP110, PPHLN1, COCH, IQGAP1, CLPTM1L, DZIP1, IGSF10, CANX, SWAP70, LRATD2, MFSD1, GRB14, ZBTB44, SLC1A3, WTIP, ANO4, TLR3, NUCLEOLIN, RBPMS2, RGMB, ARHGAP12, STC2, XPO1, ARHGEF5, TRPM2, SOX15, ACER2, MAP4K4, SLTM, FAM174B, DIAPH1, PLAA, DDX1, TEDC1, SRP19, TPR, TRIB1, BTBD7, RGS6, DCBLD2, ARHGAP26, REXO4, NAT10, B4GALNT3, NLGN4Y, SCYL2, WDR77, PAK1IP1, FABP5, SUZ12, SH2D4A, EFR3A, SLC35E4, HNRNPA3, ERG, PCDH18, ACSS3, PRDM14, EVA1C, TGFA, USP15, PAM, NUS1, HBEGF, MAL2, ZC3H15, FXYD6, GPT2, DHX33, SERPINB9, SLC38A1, GABBR1, NFATC3, NOTCH1, CHCHD3, LGALS8, AGPAT5, MAT2A, MFSD6, ZIK1, MYOCD, LRRN1, FRMD6, LDLRAD3, TRIT1, ITPR1, CLP1, SPP1, IGSF21, ZNG1E, PARD3B, ACACA, SLAIN1, TNC, UBE3D, CSDC2, ZBED4, SAP30BP, PKD2, ZSWIM3, LATS2, TENT5C, XPO6, ZNF35, NSMAF, KCTD12, LSS, MRPS2, LITAF, SHISA9, ADAP1, CHST10, ACTG2, FLNC, UGGT1, GPR162, CD4, ME3, HPS3, VTI1A, ATP6V0A2, CDC123, ZNF22, IFNLR1, DNMT1, G3BP2, REXO2, NOLC1, PALM2AKAP2, CER1, NBEA, LRCH3, NEXN, DAPK2, PA2G4, PDE4DIP, GNG12, CYP1B1, ADIPOR2, UPK3B, ADAMTSL2, DHX15, AGRN, PABPC4, SRMS, THEM6, PDE4B, LYN, VASN, EDNRA, CHAF1A, CLCN4, MYRIP, URB2, STX10, LEMD2, JADE1, CYP51A1, GABBR2, PCDHB16, RBMXL1, ERBB2, NET1, SETMAR, SOCS3, LEPROT, SFRP1, ATMIN, HERC1, PLCL2, TEX261, TNNT2, COL23A1, ZNF224, USO1, TSEN15, URB1, CEBPZ, VSNL1, DYNC2H1, LTV1, SLC1A5, LZTS1, ETNPPL, SLC36A1, LINS1, COLEC12, ZFP57, CACNG4, GADD45B, DCAF1, RAB11FIP1, STK17A, KIF1A, NLN, ENTREP1, CLN8, CUX2, SLC45A3, EIF5A2, HIF1A, MCM6, SEMG1, TCN2, HSPD1, ASNS, MAT1A, SOWAHC, SLC16A10, SLC12A9, PDE9A, SSB, SLC25A13, KIAA1614, CD302, NUDCD1, MSTO1, PTCH1, NMNAT2, MCOLN1, SH3PXD2A, PDGFRL, PALB2, TEX14, STOM, KLHL7, EBNA1BP2, EPPK1, USP32, KIF13A, SHROOM4, SACK1B, AFDN, TMEM177, TRHDE, NOCT, CAP2, CALHM2, CD44, CDK14, STX2, DAPK1, LRBA, ONECUT2, SLC23A2, GTPBP4, DKC1, MAFK, MPZL3, EPB41, EIF4G1, PUS1, FAM241A, TAF3, PAQR5, TMED2, SERPINE1, UTP25, FMR1, ZNF317, AIG1, MYOF, DGCR8, ZNF721, TSR1, PITPNB, ADCY2, YWHAB, RHBDF1, MRM2, RANGAP1, KCTD3, NAA15, AKAP12, IFNGR1, RNF144B, DPF1, XRN2, GABRP, ITIH5, GEMIN5, KLF15, GPR155, INPP4A, SSU72, TNFRSF8, ANK1, SVIP, MRTO4, IRS4, HSPA4, UCHL1, PTBP1, SPIN2A, CUL1, BOP1, TBPL1, SMOC2, OLFML2B, ICA1, BMS1, SLC34A2, PCOLCE, C1orf21, IFITM2, SYTL5, EZR, JDP2, TMEM178A, KIF20B, NXN, DEGS1, LIMCH1, CHML, ATF7IP2, LRRK1, RNF145, CTTNBP2, PROSER1, CCZ1, TMC1, FANCI, SEMA6A, XRCC2, FASTKD3, PIK3R4, NFIB, SERPINB4, PCDH20, DNAJB6, SCARF2, SEL1L3, CHRNA9, MYBBP1A, COLQ, STX4, C3orf52, MMP24, OGFRL1, PCDH10, ZNF185, AP1S2, SGCE, MCM5, AADACL3, GPATCH4, RRAGC, LRRC2, PATL1, ZNF782, BRD9, GRB10, LARP4, BHMT, YARS1, AHI1, CLUH, AIMP2, UHRF1, ADGRB3, EIF3B, GRPEL2, NAP1L3, NLK, ASNSD1, CCNE2, KIAA0825, TBC1D9, RBM17, PGS1, DSC2, MOV10, DHFR, TUNAR, B4GALT4, RPE, NCS1, ODAD2, RTP1, FAM133B, SCLY, AJUBA, BMAL2, IER5, RFTN1, SEZ6, TIMP4, TMEM37, NDUFAF7, PAH, PDIA6, HSPG2, GULP1, SLC7A1, NR3C2, HELLS, SRSF10, TMEM184C, TNFRSF11B, COL9A1, TTLL4, NUP153, MCM3AP, EPB41L2, NOL6, YTHDF2, FGFR3, NCOR2, NTM, SET, IGF2R, PM20D2, SLC39A10, FARSB, PRKCB, MFAP2, ASXL3, EYA2, MRRF, TXLNG, USP40, PLPP3, TMEM232, YAP1, SPNS2, TP53BP1, OXTR, CTTN, LAYN, RGS7, SETD2, DNAJB5, TENT5A, ARHGEF26, NIPA2, CALML4, KIAA0040, ESYT3, PSEN1, TUBB2A, KBTBD8, ALCAM, PCLAF, ALPK3, WASF1, NOM1, ATR, BMAL1, SYNPO, PLCD4, HS3ST5, TFCP2, SPATS2L, ANGPTL2, XYLB, GARIN1B, RCN1, MFHAS1, CCDC110, RTN4RL2, GJC1, NDFIP2, DYNC1LI2, FBXL3, P2RY1, CLU, TTLL10, IPO5, POLR3E, RGS3, ANO6, ADAMTS12, CWC22, RIC1, SLC43A3, DPYSL2, UMPS, YBX3, TMED5, ALG5, TDRP, IFRD1, AFP, DAB2, TPM1, WASL, AKR1C3, PPP4R2, OSMR, RAB15, FLNA, CX3CL1, ADCY3, ZNF638, GAL, FBN1, DYRK2, CNN2, SPART, ERCC3, CUEDC1, RBMS2, OTUD6B, NCLN, UTP3, SH3BGRL2, ZNF852, HECW1, BCCIP, SERPINE2, ESF1, HSPH1, DNTTIP2, PLEKHA6, PTPN11, KIAA0408, AZIN1, FLRT2, FBXO30, DUSP2, PAWR, NFKBIZ, ZHX2, NES, RNF169, PRKCD, MCUR1, TRA2A, TRDN, DHX36, AKAP1, HSP90B1, LARGE2, CLIC4, AKR1C2, CAND1, PRKCQ, COG2, NT5C1B-RDH14, SMS, OTX2, ST6GAL2, DGKK, CSRP1, RND1, PAPOLA, MYO5C, SLC7A14, URI1, CEP152, TMEM150C, CHCHD7, TIAM2, MED17, FHOD3, SLITRK1, RPL22L1, ACTR5, PELI2, MFSD8, GAS6, LCN10, CTAGE4, SERTM2, ZDHHC2, PSMG1, KHDC1, POSTN, PRSS23, LAMC1, UBE2Q1, CD55, GSPT1, GRPEL1, CNR1, TNFSF11, USP54, ZNF267, GTF2I, SLC35F6, GOLIM4, SLC35B4, ADCY6, REEP1, SKIDA1, GOLGA4, PLS1, UBR4, RASGRF2, CXCL5, ETF1, UBLCP1, TBC1D16, SLC35F2, SYK, ITGA1, PABPC4L, TXNRD1, MAFG, PLAT, ANAPC4, SGPL1, NTNG1, PARVA, NT5DC3, POLR3B, IFITM3, SOX3, CP, MUC16, TNFRSF12A, TSPAN15, BRPF1, SLC30A7, PSTPIP2, HLA-DRA, IFT54, TRDMT1, ADGRL4, HTR1A, ZMAT3, ANKRD26, SLC61A1, FEZ1, PLRG1, U2SURP, RYBP, DHX57, SLC39A14, DOCK3, PPP6R3, PHYHIP, SEC63, PIK3CB, RARRES2, DYNLL2, SLC7A6, EMSY, WDR36, TRIML2, THRAP3, DAG1, MAP4K3, CAB39, UBE3C, CYLD, PSORS1C2, DHCR24, ALDH1L2, WDR43, CHST9, HOMER2, SCN4A, FTSJ3, MAP1A, CHD4, NOS2, GPR37, POLR3F, OTUD4, MFSD2A, GLS, SRXN1, BMP4, RIOX2, TMEM151B, ADAMTS17, ARSJ, WWP1, MGST1, OLFM1, COL12A1, LRPAP1, SSRP1, PLS3, CHUK, CAPN13, VDAC1, TMEM98, CD83, LACTB, SPHK2, ESRP2, USB1, ASS1, SYNDIG1L, XPR1, LPCAT1, COMMD3-BMI1, GPD2, PHLPP1, RBBP8NL, GPRC5B, CHRDL1, SFXN4, USP25, OLFML3, LCTL, SORT1, CLSPN, GALNT2, FOXL2NB, CCDC172, ANXA1, SDAD1, TRIM54, QSOX2, ARHGAP35, DSG2, GABRA1, STXBP6, RBBP8, ALKBH1, SORBS3, SBNO1, RUNX2, NEDD4, TOPBP1, HAS3, SLC67A2, ERC1, IER3, DAXX, ADNP2, SAMD3, PLEKHB1, RHOD, SEC23IP, SLC27A6, CCDC86, SYTL2, RASA3, ZFAND5, HHLA1, INAFM2, KRT19, MCM10, GJA5, MID1, L1TD1, SLC25A44, TDG, RPAP3, FAM135A, ELL2, ZNF502, UBFD1, NAA50, WDR17, NUAK2, SLIT2, SNX24, LIG4, STEAP3, BICD2, IARS2, ASXL1, CCDC91, PTGS1, ZNF469, CCN1, DTX3L, SOX2, THBS1, SDC2, ICMT, LHFPL2, GMPS, BDNF, ABCE1, MORN2, ARMH4, MEX3B, ZNF248, KLK7, TNFRSF10B, ATP2B1, GGCT, PLEC, SMPDL3B, FAM111B, TNIK, AK5, SIRAL1, APLP2, KCNAB1, HERPUD1, VWA5B1, BRD3, GINS2, WWC3, RPF2, SMC3, LMCD1, NLGN3, TIFA, ZNF385D, TBC1D2, KIAA0753, GFPT2, VANGL1, NOP2, HPCAL4, EIF3A, FGFR1OP2, PYGM, BAG5, C2CD3, KCTD14, CRIM1, PARP4, ARRB1, TASOR2, CNTN2, MAP3K7, PDCD1, PDCD11, MYL7, FOXL2, NCBP1, LAMA1, ORC2, NUP98, IWS1, GDAP1, NRP2, ARSL, SLC25A24, NOP9, CNTNAP3, RHBDF2, TRAM2, RHPN2, ETFDH, TCL1B, PRRT1, HECTD2, MDN1, PKDCC, IRX2, TYW3, PSMD1, SYNPO2, PHACTR2, AMBP, WDCP, UXS1, HLA-DRB1, PIERCE1, LPAR4, CHODL, TEX2, FOXJ1, KLHL8, TCP1, SHMT2, CAV2, HCN1, ZNF124, NR4A2, DNAJC7, POLR1G, ADGRA3, MPDZ, MYO9B, C14orf132, GFOD1, C8orf88, SETD1A, FGFR2, TEAD1, CUZD1, CRYAB, OR52A1, CCL26, PNPLA3, MYRFL, RAB34, TIMM44, SLC6A15, LIPA, ADM, B3GNT2, TCF7L2, GOSR2, PTPN21, TAF15, DCUN1D4, CSNK1G3, CCBE1, PTPRD, PGAP2, GCFC2, PIM1, CCDC141, ZNF438, DDX46, NKX1-2, ATP6V1B2, EBAG9, F10, TM4SF18, ST7, BLTP2, PCDHB5, ZNF567, SEC62, CNN3, CCDC169, GLUL, GIT1, ATXN1L, RASEF, TFDP1, SF3A3, GOLM1, ANXA2, REPS1, DNAJC2, BTBD6, NECTIN3, TMEM200B, TTN, MTHFD1L, DHRS3, ZNF121, NLGN4X, CSPP1, LPCAT3, CHPT1, IL32, KCMF1, PRPF19, DENND5B, RGS9, LPP, ATIC, FABP7, EMD, TENM1, CD47, DNER, ATAD2, ARHGAP21, CLVS2, ZBTB40, MKNK1, GPC3, SLC25A43, SUV39H2, CCDC88C, SOCS5, TRPM3, LRFN5, UTP15, SPATA16, ZNF234, PSME4, KLF9, XPO4, RBM19, FCHO2, NOP14, NXPE3, RABGAP1L, EHBP1, IFT81, CENATAC, CHAC1, ATP6V0E1, SERINC3, SLU7, INTS8, C1GALT1, COL18A1, RB1, RRP1, TRAPPC8, PKIB, SLC9D1, ITPR2, CARS2, IRS1, VEPH1, MAGI1, KDM5A, ERICH1, APELA, CHD8, SYT14, POLN, AP3D1, FGF2, HSPB8, DTX4, SLFN13, PRPF38B, GAR1, TBCA, TMEM106C, DDX21, ARHGEF35, HMOX1, ZNF207, CADM2, MAGEE1, CHORDC1, RBMS1, PCDHB12, RRAGD, CYYR1, IRGQ, CDCA7, OBI1, AASS, ZFYVE28, ATP11C, DUSP16, CABLES1, FIRRM, SLC19A1, CIPC, TOR1AIP2, SPATA2, NPAT, TIMM22, ZDHHC9, EIF5, SCG2, GXYLT1, RIMS1, PTPN14, H2AC6, ZNF146, FZD7, RRM2B, IMPDH1, SPCS2, MB21D2, LASP1, SRR, INPP5A, NECTIN2, PLXNB2, FRMD4A, PLPPR5, SMIM10, HNRNPA2B1, METAP1, SH3YL1, FBLN5, HNRNPD, STAC, GCLM, SUPV3L1, PAIP2B, ZFYVE9, HNRNPK, PNO1, CDH13, NOL9, ADCY9, CFAP251, CALD1, WARS1, TNFAIP2, RRP12, CDC6, LCP1, ACOXL, YTHDF1, ACVR2A, NHS, AKAP7, SLC38A5, CXCL6, USP3, PPIL1, VIL1, NT5E, FRAS1, LRRC8A, TAF4B, PUSL1, CAST, ZNF558, SMG5, SMC4, E2F5, KPNA2, EIF5B, IMP4, CBS, LYPD6, VPS13A, STK38L, PTPN12, VPS13D, CRIPTO, PPM1B, SLC18B1, SMC5, NUFIP1, CSGALNACT2, DNAJC1, NXPH2, MAK16, ARV1, UTP4, CXCL14, THOC1, NARS1, SLC9A7, PARN, ECHDC1, NUP155, S100A4, CRK, CLEC16A, ABRACL, CDH2, HTR3A, FOXO3B, SMC2, PCSK9, SHB, NEDD4L, DHX8, LAMA5, TXNL4A, MACF1, PLXNC1, HTATIP2, ZNF195, FAM167A, CCDC47, HYDIN, DBF4, RFC1, MGA, SH2B3, AGTPBP1, SYNCRIP, ARID3B, SYT4, TMX1, MAPK9, CNST, RHBDL3, ALG13, ANTXR1, SPIRE1, RRM1, XPOT, MME, OSCAR, CYBRD1, ASCC3, HRAS, CYP2S1, TOPORS, COL11A1, ZNF618, SPTBN2, PTGIS, LETM1, DNAJC13, TEX10, CLDN11, BACH2, LRRC3, GPR63, DNM3, ACTA1, FXN, PODXL, NECTIN1, PTCD3, AXL, SFMBT1, MED1, COL9A3, NQO2, ANOS1, DPP4, SLC38A2, EPHX3, HNRNPR, DIP2B, NOAZFP, CRACR2A, GJB5, CTCFL, IKZF5, RAPGEFL1, TAC1, SLC20A2, SMG7, TMEM47, WWC2, RNF20, MYZAP, WDPCP, TCERG1, TOP1MT, PDGFC, HSPA5, TNFRSF1B, ENPP1, PCSK2, DIRAS1, TMEM168, SULF2, MAFF, GCLC, GALNS, LOXL2, HEATR1, GPRIN1, OAT, EIF4EBP1, GATAD2A, NSUN2, KIZ, SLC12A1, PDE7A, ZMAT4, NOTCH2, DDX3X, DHX37, TRNT1, TEX15, KCNK12, PPP4R4, LAD1, NAE1, DNAJC3, PPP4R3A, GALNT1, KLHDC7A, TFRC, IFIT3, NOC3L, POLR3G, RAB3GAP1, LAMA3, PPP1R3B, TARS1, ELOA, SAMD4A, DAGLA, CARS1, JPH2, SFMBT2, APBB2, GFM1, EI24, CSE1L, ZCCHC4, ZMYND8, CCN2, TTLL12, KIF1C, PHF3, GRTP1, SLC2A12, XPO5, TAFA4, KCNG3, C2orf69, FERMT2, HSPA9, TLK2, GDPD2, STXBP4, FMOD, HACD1, TRIM22, BCR, SLC7A3, UBE4B, AQP3, ZC3H12B, RAPGEF5, TTC39C, MTOR, ABTB3, ZNF778, SLC2A6, MPHOSPH8, GNL3L, KNOP1, SKP2, SLC4A2, CTPS1, HECTD1, SERTAD4, RALGAPB, PDGFRB, ANKRD6, VIPR1, SHROOM2, P2RX5, UBE2F, RHOBTB3, SKI, SLC43A1, ACTN2, LIMS2, CERS6, RNF212, HERC3, DESI2, ZNF202, C8orf58, TRMT61A, CLDN10, SH3BP4, ENTR1, TECPR2, ZNF562, MAN1A1, SLC8A3, GCSAM, USP48, FBXO45, NOP58, SHQ1, COLGALT2, THADA, ZNF385B, TGS1, ZNFX1, SERINC5, PPP2R2B, SLC3A1, ANKRD13B, DNAJC10, PLXDC2, LMNB2, ROR1, TMEM237, POLR1F, C2CD2, DDIAS, LUC7L, RIOK1, PTN, COL2A1, NOL11, ATP1B1, FUBP3, CORO2A, SVIL, SAFB2, TRIB3, DDX5, MIPOL1, HTR7, C4orf46, DDX27, ACTN1, SEH1L, SEMA3C, NUP35, PTDSS1, PDF, CDK11A, SEMA3A, TCL1A, DISP2, PRNP, VDR, DIAPH3, ARMCX4, OTULIN, SERPINA5, MRPL44, AATF, JCAD, COL26A1, ZNF45, HPDL, CASZ1, TMX2, SNX1, CFAP69, FHDC1, ABLIM3, AHNAK, SLC7A11, RGL1, C1orf94, MYADM, KLHL21, CLDN22, TCEAL3, SLC24A3, LYSET, NXF1, MAP1B, FAXC, BCLAF1, GART, GRM3, MBOAT1, ARL13B, CGAS, KCNJ6, CDKL2, ZNF69, TNFRSF10A, FAT4, HECA, BANK1, SMIM13, LAMB2, NASP, DST, PDZRN3, HAUS2, EIF2B1, CNOT10, MBTPS1, MYO18A, LMBR1, PTPRU, CASKIN1, CXCR2, CYP26A1, ZNF493, GOT2, TBC1D30, ICE1, DCC, PANX1, KLHL18, SLA, SH3GL3, CD2AP, RPIA, SRSF4, EMP3, NFKB1, EIF4E3, LARGE1, TTLL7, ANKRD11, VCL, IL6ST, KCTD11, RARA, PRKACB, HSPB2, SYDE2, COA7, MTUS1, SEC24D, ADGRL2, SACS, CCDC6, TRA2B, ZNF286A, HNRNPM, LARS1, MYCN, CRIP2, ZDHHC6, FRY, ENTREP2, CALM1, PELI1, ACTN4, SLC25A3, NOP56, POLR1A, OTX1, CRNKL1, PNPLA5, CCDC137, LUC7L2, CNKSR2, PADI2, PRKX, FEZF1, N4BP3, PLPPR4, CPZ, MLKL, ZNF607, GPC4, RPP30, CCDC136, MIOS, PRICKLE2, MAP3K5, CAPN6, PLK2, ZSCAN29, UTP20, ANKRD34B, POLE2, TLN1, DNAAF4, PLEKHA5, SCD, MAP3K14, FAR1, FLT1, SMARCC1, SERPINB1, ATAD3B, VRTN, DDX3Y, TIPIN, SCARB1, PKP3, NEO1, CCNJ, JPH1, CPT1B, MYL9, HYAL1, CASKIN2, PCGF5, RFLNB, ANKRD33B, MRGPRF, KLKB1, MYH10, CTDSPL, SMC6, CEP162, MSH6, ZFP91, ING5, ACTC1, PPME1, SOCS6, PPM1G, DCLK3, ZNF649, PLCB3, LDLRAD2, SMC1A, ZNF354A, SOCS2, FAM131C, DCAF6, DNAAF5, ACSL3, ZW10, RNF13, SUPT16H, PRDM4, VAV2, CFAP46, DHX29, CACUL1, CLINT1, TAB2, TJP1, PCK2, RGS5, TNS1, UTP14A, NRP1, GAN, R3HDM1, MYO1B, GRWD1, IARS1, CTH, GMPR, DPP6, ECSCR, ATP9A, MACIR, SPATA13, FASTKD5, TATDN2, TMEM171, RABEP1, KTN1, PTPN13, USP49, RGN, DNAJB11, EXOSC10, SYN1, CLDN19, DTWD2, PPT1, FGF13, EPHA2, IGDCC3, ATP2C1, TRIM5, PKP2, SLC16A1, SPAG1, ABCF1, PRICKLE1, LRRC8D, GDPD5, NEK6, PDIA3, ZNF75A, CHD7, PSMD2, NEBL, PHF10, USP10, MYO1C, RYK, PARM1, CBLN1, MCOLN2, FLVCR1, MBNL2, TXNDC5, SLC17A5, GCNT4, CAPRIN2, CLC, RRP15, ITSN1, ST8SIA3, TNNC1, NT5DC1, KDM6A, SLC37A3, RCAN1, MYH9, B3GALNT1, MEST, RAB9A, PPP3R1, INTS9, AMOTL2, NOL10, SLC49A4, MPZL2, SRRT, PDLIM3, WDR4, ADARB2, COL8A1, MRPS9, RAB29, SESTD1, MAP3K4, NANP, ALKAL2, ZBTB2, NLGN1, RNGTT, SMARCAD1, ANKRD50, TUB, GPAT4, LTF, PPP4R1, VGF, PPID, HK1, DTL, PTP4A2, KDM1A, SLC12A8, CENPI, ABCC4, NSRP1, TENM2, TRMT10C, NCOA5, BCAR1, PPIF, LGR4, FOXO4, NIBAN1, SLC38A9, FAM110C, ABCF2, CHKA, SLC3A2, MFAP3L, FHIP1A, DEK, PDS5B, VAT1L, ARHGAP23, RMI1, HS6ST1, SLC1A1, CASP8AP2, PLXNB3, STRN, SYT6, CHSY1, TFAM, SYDE1, PSMD12, TRMT6, NPEPPS, SLMAP, RRP1B, LGALS3, PLA2G4A, CTSC, LRP8, NCKAP1, SRRD, MPHOSPH6, ALDH1A3, EIF4G2, CALCR, NFASC, PNPT1, LHX8, GAS2L1, ZRSR2, ACO1, MATN3, LRFN2, ATP6V1C1, SEMA5A, ZC3H13, ALPL, ELF3, IL4R, CD24, PDLIM2, S1PR3, POLR1B, NIBAN2, GNPTAB, FKBP9, FAM111A, MYCBP2, SLC19A3, ZC3H7A, NME7, ACSL4, ZBTB47, HTATSF1, TSPAN7, COL5A2, DAPK3, ZNF239, RAI14, SIK1, CGN, QKI, EPS8L1, OPA1, MTCL1, ZIC3, HAUS6, PIEZO2, MTHFD1, AKAP8, ANKRD40, PTPRB, SUPT6H, PPP1R17, USP16, SH3RF1, FBXO9, LRIG3, MLEC, C16orf89, DROSHA, KPNB1, GNPNAT1, PROK2, BZW1, KREMEN2, MTERF3, EHMT1, RALGAPA2, LYAR, TOP2B, KLF7, NUP205, WBP4, LHX4, ITGA2, KLHL13, COTL1, CA8, CDC42EP3, B3GALT1, CADM4, FOXP4, FANCB, CITED2, LRCH1, YTHDF3, SLC13A3, DDX55, PPM1J, GJA1, PRKAA2, LTBP2, MLPH, IFFO2, SIAH2, BAZ1B, KRI1, DDAH1, SRPX, LRRFIP1, STEAP1, PUS7, VPS41, TBC1D4, SRRM4, SLF2, ISG20L2, RNF182, VKORC1L1, GUCY1A2, KIF23, RUVBL1, DIS3, CACNB3, SRSF1, INSR, MEIS3, UBE4A, GALNT16, MYH2, VIM, MOB3C, HMGCS1, PUM3, DAZL, UGT8, FBXW7, NRK, PDLIM1, NOP16, NDC1, LPGAT1, REPIN1, UCHL5, SF1, LGALS3BP, GPSM1, NUAK1, ZNF814, BCL11A, PROSER2, TRAK2, WDR46, BCOR, RIPOR2, ACLY, LAG3, TPP2, FKBP5, RDH14, WDHD1, CALR, THUMPD2, NCKAP5, LRRC55, HS3ST2, DDX47, OCLN, ATF5, ANXA5, MGAT5, TSEN2, MFAP1, STS, MFN1, TENM3, LPL, RUBCNL, TACC2, EIF2AK2, BTBD17, MTAP, PRDX6, RIMOC1, SHLD2, GJD3, SLC38A4, TMSB4Y, WDR5, VGLL3, COPS3, LYSMD4, COBL, ZDHHC20, NCAPG2, WDR7, ZNF235, WASHC5, MALT1, ROCK2, CDV3, PRKCH, B3GALNT2, SNTB1, SFXN3, ACAT2, FOXM1, PKP1, DDX23, PRPF3, ADCYAP1R1, UBIAD1, ST6GALNAC3, GPR83, PWP1, TRIM25, ARIH2, NHSL1, ZBTB24, TGIF1, ABCD3, NACC2, L3MBTL4, SLC7A2, SRPK1, NETO1, PLXNA1, SCMH1, ZNHIT6, ARHGAP28, KCNAB2, NMRK2, ALKBH8, RSL1D1, SLC25A17, AIF1L, SCN9A, IGFBP5, TFDP2, GRIA1, ZMPSTE24, SATB2, RIC8B, AIDA, ADCY8, MYCT1, TGFBRAP1, LAMC2, PCDHB3, COL4A2, KANK1, PDPN, BLM, GINS4, ZNF597, PIEZO1, SPARC, AHCTF1, RASAL2, HAPLN4, SLC20A1, SLC29A1, PPA1, PDSS1, C21orf91, NAV3, DLC1, SLC16A7, NPHP1, RRP36, ANTXR2, DDX24, ZNF577, NCALD, PIGW, ADORA1, CCDC160, GPR176, ZBTB25, CTSZ, PRKD3, TXNRD2, ADAMTS8, RCL1, ALDH1B1, PRUNE2, ZRANB1, NPHP3, DHX9, AARS1, ZWILCH, DPP9, RAB17, PRP4K, CHRNB2, IDO1, SSX2IP, FAM171A1, ZNF263, DYDC2, SIPA1L3, PUS3, COL4A6, F13A1, NIP7, SMIM12, FHL1, LSG1, UTP23, FECH, ARL15, RELCH, STK32B, CCT5, RGMA, CPNE8, XYLT1, NAA25, SYT1, DDX18, AFG2B, PPRC1, SLC38A12, NUP160, FBXW2, LOC728743, HEXIM1, TAP2, MTCL3, ZNF37A, SYNJ2, FHL2, BBS9, ZNF813, SEC61A1, EDA, PCDH7, TBKBP1, SLC6A6, ZNF391, CADM1, RIPK1, MAPK8IP1, RERG, PSAT1, RCAN2, NSD2, BCL2L14, EOGT, RNF168, FAM169A, ORC5, SPARCL1, SLC15A1, VWA1, PKNOX1, TCF7L1, LYRM2, ISOC1, SFPQ, SLC30A3, ECE1, DACT2, FILIP1, EPRS1, RRS1, PPP3CC, C1orf198, EXT1, SLC7A5, ASAP1, KCNN2, HNRNPU
